Paper: PMC8294515
Gene lists read by software from the paper's tables and supplementary files (Rummagene). Names were converted to human gene symbols, whatever the organism studied; row order is not kept.

Column: supplementary_table_bbaa345.xlsx-Table_S2-Supplementary_Table_2_List_of_the_gene_sets
Caption: Gene expression data and associated clinical data for 24 cancer types (**Table S1**)  Click here for additional data file
Genes (19): HLA-A, HLA-B, HLA-C, HLA-DMA, HLA-DMB, HLA-DOA, HLA-DOB, HLA-DPA1, HLA-DPB1, HLA-DQA1, HLA-DQA2, HLA-DQB1, HLA-DQB2, HLA-DRA, HLA-DRB1, HLA-DRB5, HLA-E, HLA-F, HLA-G

Column: supplementary_table_bbaa345.xlsx-Table_S2-Unnamed_1
Caption: Gene expression data and associated clinical data for 24 cancer types (**Table S1**)  Click here for additional data file
Genes (6): GBP4, GBP5, IFNA1, IRF1, IRF2, JAK2

Column: supplementary_table_bbaa345.xlsx-Table_S2-Unnamed_2
Caption: Gene expression data and associated clinical data for 24 cancer types (**Table S1**)  Click here for additional data file
Genes (118): ACAP1, ARHGAP15, ARHGAP25, ARHGAP30, ARHGAP9, CCL5, CCR2, CCR7, CD2, CD247, CD27, CD28, CD38, CD3D, CD3E, CD3G, CD40, CD48, CD52, CD53, CD6, CD79A, CD86, CD8A, CFH, CFHR1, CLEC2D, CORO1A, CSF2RB, CST7, CYBB, DOCK11, DOCK2, DOK2, EVI2B, F5, FCRL3, FCRL5, FYB1, GIMAP4, GIMAP5, GIMAP6, GIMAP7, GLYR1, GPR171, GPR18, GPSM3, GZMK, HCLS1, HCST, ICOS, IFFO1, IKZF1, IL10RA, IL16, IL2RB, IL2RG, IL7R, INPP5D, IRF4, ITGA4, ITK, ITM2C, KLHL6, KLRD1, KLRK1, LAT, LAX1, LCK, LCP2, LILRB1, LPXN, LY9, MAL, MFNG, MPEG1, MS4A1, MS4A6A, MZB1, NCF4, NCKAP1L, NLRC3, P2RY8, PAG1, PARVG, PAX5, PIK3CD, PLAC8, PLEK, PRKCB, PRKCQ, PTPRC, PTPRCAP, PVRIG, RIPOR2, SASH3, SELL, SELPLG, SH2D1A, SIRPG, SIT1, SLAMF1, SLAMF6, SPNS1, STAT4, STK10, TARP, TBC1D10C, TBX21, TCL1A, THEMIS2, TIGIT, TNFRSF4, TRAF3IP3, TRAT1, VAMP5, XCL1, XCL2

Column: supplementary_table_bbaa345.xlsx-Table_S2-Unnamed_5; supplementary_table_bbaa345.xlsx-Table_S4-Unnamed_15
Caption: Gene expression data and associated clinical data for 24 cancer types (**Table S1**)  Click here for additional data file
Genes (29): APP, ATAT1, CARD8, CASP1, CD36, CPTP, DHX33, EIF2AK2, GBP5, GSDMD, HSP90AB1, MEFV, NFKB1, NFKB2, NLRC3, NLRP3, P2RX7, PANX1, PSTPIP1, PYCARD, PYDC2, RELA, SIRT2, SUGT1, TLR4, TLR6, TXN, TXNIP, USP50

Column: supplementary_table_bbaa345.xlsx-Table_S2-Unnamed_7
Caption: Gene expression data and associated clinical data for 24 cancer types (**Table S1**)  Click here for additional data file
Genes (47): ADORA2A, BTLA, BTNL2, CD160, CD200, CD200R1, CD244, CD27, CD274, CD276, CD28, CD40, CD40LG, CD44, CD48, CD70, CD80, CD86, CTLA4, HAVCR2, HHLA2, ICOS, ICOSLG, IDO1, IDO2, KIR3DL1, LAG3, LAIR1, LGALS9, NRP1, PDCD1, PDCD1LG2, TIGIT, TMIGD2, TNFRSF14, TNFRSF18, TNFRSF25, TNFRSF4, TNFRSF8, TNFRSF9, TNFSF14, TNFSF15, TNFSF18, TNFSF4, TNFSF9, VSIR, VTCN1

Column: supplementary_table_bbaa345.xlsx-Table_S5-Unnamed_1
Caption: Gene expression data and associated clinical data for 24 cancer types (**Table S1**)  Click here for additional data file
Genes (22): APP, ATAT1, CARD8, CASP1, CD36, CPTP, EIF2AK2, GBP5, GSDMD, MEFV, NFKB1, NLRC3, NLRP3, P2RX7, PANX1, PSTPIP1, PYCARD, RELA, TLR4, TLR6, TXNIP, USP50
